Paper: PMC11794573
Source: Rummagene, which extracts columns of genes from supplementary tables. Genes are given as human symbols even where the study used another organism, and not in the table's order.

Column: 41392_2025_2136_MOESM1_ESM.docx-2-Genes
Genes (8): ACAN ADAMTS5 ANGPTL7 COL2A1 GAPDH MMP13 PIEZO1 SOX9
